Paper: PMC10837345 (part 1 of 3)
Gene lists read by software from the paper's tables and supplementary files (Rummagene). Names were converted to human gene symbols, whatever the organism studied; row order is not kept.

Column: ADVS-11-2304421-s008.xlsx-Sheet1-gene
Genes (36): MDK, TTR, RPS26, CRABP1, NOVA1, ID3, TSPO, METRN, ENO1, COL3A1, MT3, FAM162A, DDIT4, DLK1, PPIB, B2M, FABP7, NNAT, TTYH1, SHTN1, SPARC, CXCL14, LMO3, PCP4, CNTNAP2, MARCKS, HES6, PPP1R1A, BNIP3, CD63, NEUROD6, HES5, ACTB, NR2F1, HSP90B1, CSRP2

Column: ADVS-11-2304421-s007.xlsx-Cluster_0-Unnamed_0
Genes (57): CD99, PTPRZ1, DAD1, TTYH1, MARCKS, FAM162A, PRDX4, TTR, NOVA1, CST3, ID3, RCN2, RPS26, NEUROD6, METRN, GPM6B, SPCS2, ATP6V0E1, FABP7, PLCG2, CSRP2, OSTC, MDK, LMO3, CNPY2, ATP6V0B, ARL6IP5, TMEM147, PTN, PGRMC1, MT3, PPIB, B2M, CLU, HSP90B1, NR2F1, MT-ND6, KRTCAP2, CD63, CNTNAP2, CRABP1, GAPDH, NNAT, BNIP3, DDIT4, CPE, STMN2, SON, NPC2, SERINC1, TMBIM6, CD81, IFITM3, ARL6IP1, SEC62, RPS8, ITM2B

Column: ADVS-11-2304421-s007.xlsx-Cluster_1-Unnamed_0
Genes (85): SYT1, TMBIM6, SON, OLFM1, NR2F1, RPS26, HMGB1, ID3, H1-4, SEPTIN7, FTL, CPE, SOX4, ITM2B, CALM1, RBP1, NEUROD6, PRDX4, IFITM3, H2AZ1, MT-CO1, ID2, MT-ND5, GPM6B, FAM162A, HSP90B1, RCN2, TTR, H1-3, HMGCS1, MT-CO2, ARL6IP5, MSMO1, MDK, CCNI, DBI, SERF2, PTPRZ1, PTN, MT-CYB, STMN1, KRTCAP2, MT-CO3, CSRP2, MT-ND1, DYNLL1, ATP6V0B, YBX1, TUBB4B, CHCHD10, SHTN1, EIF2S2, CXCL14, H4C3, CLU, PCP4, IGFBP2, MT-ND2, PTTG1, SERINC1, CRABP1, PCSK1N, HES4, MT-ATP6, DDX24, TMEM59, HSP90AA1, NOVA1, FTH1, UBE2C, MT-ND3, B2M, RTN1, CD63, SEC62, ZC3H15, TMEM147, LMO3, TMEM14C, FABP5, HMGB2, GSTP1, H1-2, ARL6IP1, MT-ND4

Column: ADVS-11-2304421-s007.xlsx-Cluster_2-Unnamed_0
Genes (326): SF3B1, DCX, TIPRL, MAPT, RPL12, CD99, EMC7, SARAF, BEX3, ZC2HC1A, FTH1, PJA2, SSBP2, CXCL14, COX6A1, MORF4L2, ACSL3, INA, RPS19, ID2, DLX5, RPL13A, DYNC1LI1, PEG10, ENC1, CD24, TSPAN7, EEF1D, SRRM1, ATP6V1D, PTPRA, CALY, PCMT1, SYT1, TMEFF1, CEP15, NAP1L3, PRKAR2B, HMGCS1, EPC1, ATP6V0C, NUCLEOLIN, MORF4L1, FDFT1, CCDC112, B2M, BASP1, TUBA1B, BEX2, MEF2C, MT-ATP6, GRIA2, PAK3, MSMO1, HSP90AB1, SEPTIN7, MTDH, APLP1, MAP1B, ASAH1, RPL18A, NSG1, NTS, TSC22D1, ZRANB2, GET1, EMC4, LMO3, TTYH1, KRTCAP2, RPAIN, NFIB, KIDINS220, KIFAP3, SPINT2, SNRPB2, TAGLN3, SUB1, CDKN2D, OLFM1, DPYSL2, CLASP2, TMEM59L, TBCB, GAPDH, FRG1, DYNLL1, GABARAPL2, PRKACB, DPYSL3, CCNI, GGH, TERF2IP, SEZ6L2, ZC3H15, NSG2, CSRNP3, CLU, KIF21A, UBE2C, MT-CO1, MT-ND4, KIF5C, HSPB1, SNRPN, CNPY2, TMCO1, CCT2, SNCA, DDX24, IFITM3, SNAP25, MT-ND2, MDK, CEP170, PGRMC1, HMGN2, PLCG2, PAFAH1B3, SPTAN1, AASDHPPT, TCEAL7, NDUFC2, GPM6A, ATP5MC1, NEUROD6, HACD3, DAAM1, CALM2, DCTN3, RAB33A, MT-ND1, SERINC1, MT-CO2, SCAMP1, RNASEK, SRPK2, TM2D3, MT-ND4L, PDCD6, DRAP1, RPS12, MT-ND5, METRN, RSF1, ANK3, NRCAM, BCL11B, GAP43, TTC9B, SKP1, YWHAG, SVBP, SLC39A10, SON, NICOL1, SYT4, EEF2, ACTR6, TUSC3, TAX1BP1, RPS6, CFL1, RAB2A, YWHAB, TSPAN13, PHF14, MAP2, PODXL2, ZBTB18, KTN1, RTN4, THRA, APC, HMGB2, VCAN, ATP6V0B, MTX2, NSD3, MAGEH1, PTTG1, CFDP1, ATP1B1, WASF1, DDX18, MEIS2, BEX1, ITM2B, NRXN1, CHMP5, CDC50A, CDH2, HPF1, PCDH10, DHX36, CDK2AP1, PCSK1N, AFDN, MT-CYB, NPC2, TCEAL4, EIF2S2, NAP1L4, RAB14, RNMT, PDE1A, PFDN2, LY6H, TTR, H1-10, PSMA7, GSTA4, BCL11A, YWHAH, NDUFAB1, EEF1A1, FTL, CAPRIN1, MDH1, CPE, TMEM35A, TTC3, ACSL4, CKS2, HP1BP3, RPL3, ATRX, SUPT16H, CNTNAP2, BZW1, SLC25A4, EID1, SELENOS, SHTN1, AKAP9, JPT1, TMEM147, TMEM59, PAFAH1B1, ABRACL, PKIA, RTF1, DYNC1I2, ID3, RPS27L, STMN2, DNAJB6, RPS2, TLE4, TPT1, TOP1, CRABP1, NDN, MT-ND3, BEX5, STMN1, NDUFB11, ARID4A, VDAC3, SEC62, YWHAZ, FNBP1L, ETFB, PREPL, RTN1, CHD9, TMBIM6, BEX4, PTN, CSRP2, SQLE, KLC1, OSBPL8, TMEM208, KIF2A, SOX4, XRCC5, SEC11C, SCG3, CRMP1, CXADR, XPR1, RPL29, UCHL1, U2SURP, APP, GNG5, NPDC1, CAMTA1, CYP51A1, TCEAL2, TMEM14A, TUBB2A, OCIAD1, CALM1, STMN4, RPS9, RPL26L1, SPCS3, PSAP, TMEM50A, LUC7L3, CBX3, DDX17, ANKRD12, VPS29, ARL6IP1, HSP90AA1, NCAM1, RSRC2, VIM, YBX1, RTN3, TRAPPC4, MT-CO3, HMGCR, VPS35, DNAJA1, COX7A2, NDFIP1, ARL6IP5, ATAD1, PSIP1, BZW2, CDC42, TUBA1A

Column: ADVS-11-2304421-s007.xlsx-Cluster_3-Unnamed_0
Genes (64): PCP4, MT-ND2, MSMO1, PTPRZ1, NOVA1, PTN, MIF, TMEFF1, METRN, PPIA, PPP1R1A, BTG1, MEIS2, TTR, RPS26, LDHA, CSRP2, MT3, RCN2, FABP7, ID3, DDIT4, SMDT1, GAP43, MT-ND3, PKM, NEUROD6, ACTB, HMGB2, GPM6A, TPI1, NR2F1, BNIP3, IGFBP2, MT-ND6, TUBB3, NBDY, NEFL, RBP1, H1-3, H1-10, TMSB4X, EIF1AX, MARCKSL1, CHCHD10, PEA15, TAGLN3, PTTG1, NNAT, SOX11, MARCKS, FAM162A, CPE, RPS8, HES6, CXCL14, TTYH1, ATP6V0B, PCSK1N, GNG4, ODC1, CRABP1, CNTNAP2, ENO1

Column: ADVS-11-2304421-s007.xlsx-Cluster_4-Unnamed_0
Genes (119): UQCR11, GSTM3, DPYSL2, CA2, SELENOW, FXYD1, NDUFB5, NPC2, CYSTM1, TUBB2B, PEG10, PTTG1, ID2, HTR2C, MICOS10, TUBA1A, ITM2B, KIF9, IFI27L1, CETN2, SERPINF1, MARCKSL1, HNRNPA2B1, PSENEN, ID1, TAGLN3, H2AC20, CRABP1, HOATZ, DLK1, IFITM2, UBE2S, STMN1, NDUFC1, TRPM3, CLU, FABP7, CENPV, CD63, SPMIP6, COX8A, HSPB1, GPM6A, COX14, RPS27L, SON, SYT1, POLR2L, CXCL14, SERINC1, SPATS2L, UQCRB, SOX4, HMGB2, H1-4, DYNC1I2, MORN2, NOVA1, PTN, MPC1, SEPTIN7, SRSF3, PCP4, UBE2C, AP1S2, FOLR1, IFITM3, HSBP1, PTPRZ1, ATP5MC3, UQCRQ, HES4, CDO1, CALML4, TMEM14B, TSTD1, MLF1, IFT22, TPM1, SERF2, SNRPD1, MYL12A, NR2F1, CRYAB, TTYH1, GAP43, HMGB1, RBP1, RPS26, MRPS6, BTG1, ATP6V0E1, FABP5, CD24, MT-ND3, TMEM205, GPM6B, TTR, JPT1, TUBB2A, RTN1, HMGCS1, H4C3, GSTP1, MARCKS, IGFBP7, STMN2, MMP24OS, STMN4, TMEM14C, MEIS2, VIM, MAP1B, H1-3, CHCHD10, CST3, TUBB3, RTN3, SELENOM

Column: ADVS-11-2304421-s007.xlsx-Cluster_5-Unnamed_0
Genes (240): PDIA3, RCN2, TMEM147, TUBB3, MGST3, CDKN1A, FABP7, MT-ND4L, SQLE, RNF130, MRPL40, EMP3, CNPY2, MGST1, MT-ATP8, IDI1, TSPAN3, POU3F3, HMGCR, REEP5, TUBB, RTN1, RDX, DDIT3, MANF, HLA-A, PCP4, RCN1, HACD3, FAM133B, PSAP, HMGCS1, ENO1, MT2A, P4HA1, NDN, H2AZ2, STMN2, MTDH, FGFBP3, SCP2, CD63, CLIC1, NDUFC2, PRKDC, CPE, YIF1A, CDK4, VIM, MT-CO1, PGK1, ERLEC1, PDIA6, DDX3X, TMEM208, FAM162A, MT-ND1, MT-ND4, QKI, ITGB1, MARCKS, ID1, GAP43, SPAG9, PAICS, NR2F1, RTN3, BBLN, STMN1, TMBIM6, MT3, MSMO1, TMEM158, NPC2, PSMB1, CDO1, RNMT, PRDX4, MT-ND3, RPN2, PABPC1, RAB8B, TMEM9, SRI, TMEM18, SLC3A2, CD99, CRABP1, BTG3, SAT1, ID2, SEC11A, MLLT11, PPIB, NEUROD6, SELENOT, DDX18, TMEM59, VKORC1, RPL32, SEPTIN2, OSTC, ATRAID, MDK, FTH1, B2M, CKB, DHRS7, METRN, PTN, HSP90B1, RIDA, SDCBP, MYDGF, UNC50, CNIH4, HES5, EBPL, CLNS1A, FDPS, EVL, HMGN3, SELENOS, CDH2, EDNRB, TUSC3, TMED10, GSTP1, PIGF, POLR2G, GPM6B, MEST, MT-ND2, SLC1A3, NREP, ID3, SOX2, NSG2, CNIH2, SERINC1, ARL6IP1, TTR, RO60, MT-ND5, DBI, PON2, DDIT4, EMC7, TTYH1, KTN1, CD59, SCRG1, DPM3, DUT, CCNI, SON, FAM171B, HES1, NSG1, HSPE1, FAM181B, TMCO1, SEPTIN11, ANXA5, MT-CO2, LAPTM4A, SRRM1, IGFBP2, GNG3, TPT1, ECI1, PSME1, PTTG1IP, SLC39A10, TSPAN6, SH3BGRL, SEC62, BNIP3, APLP2, SPAG16, RABAC1, MT-CO3, PTPRZ1, CYP51A1, GCSH, HES4, NTRK2, SYT11, CLU, CALR, GNG5, HSPA5, CDKN2D, PEA15, CD24, PRXL2A, LAPTM4B, MAGED2, CNN3, HSP90AA1, SEPTIN7, HOPX, TM2D1, FDFT1, SCD, ATP6AP2, SPCS2, ARL6IP5, CD81, SSR3, MT-ATP6, CANX, YBX1, IFI27L2, CST3, PKIA, FTL, ID4, ARLN, TTC9B, DAD1, PTPRA, RPS27L, EMC4, FABP5, ATP6V0E1, SFRP1, MT-CYB, TCEA1, TMEM98, TMSB10, GLO1, GDAP1L1, PLCG2, UBXN4, DCX, KRTCAP2, PRDX1, ITM2B, TPI1

Column: ADVS-11-2304421-s007.xlsx-Cluster_6-Unnamed_0
Genes (187): SRSF7, PCNA, HNRNPK, CKS1B, GPM6A, HP1BP3, HMGN1, HNRNPA3, FDPS, HNRNPR, CKS2, BBLN, MT-CYB, CCT5, LSM3, BTG3, CDC20, NUCKS1, DCXR, TUBA1B, MRPL51, MT-ATP6, EVL, GNG5, CCNB2, UBE2C, HES5, SAP30, RTN1, RDX, MKI67, KPNA2, MT-ND1, QKI, SNRPD3, SKA2, LSM5, H2AZ1, NEUROD6, SIVA1, SNRPB, PRC1, CDKN3, H2AX, GLO1, TUBB4B, HNRNPA2B1, DBI, RANBP1, PBK, CARHSP1, PRDX1, ECI1, NSG1, PRDX4, UBE2S, HSP90AA1, ID1, FTL, CENPV, HMGB3, LSM8, MT-CO1, CRABP1, CBX5, NSG2, NUSAP1, H2AC12, PSIP1, BUB3, HMGN3, H2AC20, SEPTIN2, TPX2, HNRNPD, SET, RAD21, H4C4, CENPF, CACYBP, CCDC167, TMBIM6, PSMA4, PCP4, MT-CO3, HNRNPU, PLCG2, PPIA, RAN, CKB, SNRPD1, NMU, CNIH4, SRSF3, GMNN, SEPTIN11, HMGN2, MT-CO2, MT2A, LSM4, CBX1, PTGES3, NASP, PRKDC, B2M, SMC3, ASPM, ACAT2, PCSK1N, HMGB1, VIM, PCLAF, STMN4, CLIC1, NUDT1, H3-3A, CKAP5, MZT1, STMN2, NDUFA6, TOP2A, MARCKS, SCRG1, TMPO, H1-2, SRI, ARL6IP1, EXOSC8, MAD2L1, TTR, H1-3, NR2F1, RPA3, ID3, MT-ND3, SEPTIN7, UBE2T, H3C2, CDK1, HSP90B1, H1-10, GAP43, SRRM1, HES4, HMGB2, HNRNPAB, H2AZ2, DTYMK, MDK, LY6H, DUT, NUDCD2, SOX2, SMC4, CXCL14, H4C3, SPC25, SFRP1, RBM8A, TTC9B, H3C8, MT-ND4, RNASEH2C, TOP1, DLGAP5, CCNB1, MT-ND2, DCX, DEK, CMC2, CENPW, MT-ND5, CKAP2, H3C4, ILF2, H1-4, RBBP7, BIRC5, HES6, PTTG1, FTH1, RBMX, H1-5, TYMS, SYT1, PTPRZ1, H2AC11

Column: ADVS-11-2304421-s007.xlsx-Cluster_7-Unnamed_0
Genes (142): STMN1, MAP2, PTPRZ1, FNBP1L, GNG4, MDH1, TMSB10, TBCB, DSTN, PPA1, NBDY, LGALS1, NGRN, CALM1, PFDN2, COX7A2, H1-10, SEPTIN7, COL1A1, PSIP1, ELOC, TPI1, UXT, CDO1, PTGES3, SPARC, GPM6A, ACYP1, SSR4, HCFC1R1, MT-CO2, POSTN, IGFBP5, GABARAPL2, RPS8, NR2F1, NDUFB4, MLLT11, HSP90AB1, FDFT1, TTC9B, HSP90B1, ACTB, PDIA6, S100A10, NPC2, RPAIN, PTN, UCHL1, DCN, MSMO1, CCT8, GAPDH, COL3A1, CSRP2, DDIT4, STMN4, BNIP3L, SEC11A, PCP4, DPYSL2, MT-ATP6, TTR, PFN1, MT-ND1, CHCHD10, BNIP3, PKIA, TIMP1, COL1A2, ID3, VCAN, FABP5, DCX, S100A11, IGFBP3, PGK1, VAMP2, B2M, NSG2, CRABP1, POLR2J, NEUROD6, TMSB15A, YWHAZ, PPIA, JPT1, CD99, FN1, BASP1, IGFBP2, TPM1, COX6A1, VIM, FAM162A, BEX3, TMSB4X, RPS26, IDI1, EEF2, SVBP, HSPA5, IFITM3, METRN, CYCS, DLK1, CD81, CNTNAP2, FAU, CDKN2D, FABP7, MT-ND3, PCSK1N, PPIB, NNAT, YWHAH, ENO1, GNG5, SYT1, CALM3, PEA15, MIF, RTN1, CD63, OSTC, SOX4, FEZ1, PRDX4, BEX2, MGP, STMN2, SMS, LUM, BEX1, TMEM14A, MT-ND2, MDK, MT-ND6, TUBB2A, MT3, SERP1, KDELR1

Column: ADVS-11-2304421-s007.xlsx-Cluster_8-Unnamed_0
Genes (90): DDX24, CCT2, IDI1, HDAC2, MDK, FDFT1, DNAJB6, SH3BGRL, PTGES3, MT-ND5, MIF, BNIP3, SOX4, PTPRZ1, HSP90AB1, FAU, UCHL1, BNIP3L, SPARC, TPI1, FEZ1, TTC3, H1-3, H1-10, PCP4, CAMK2N1, RPS26, CNTNAP2, HMGCS1, PTN, GPM6A, MT-ND6, CSRP2, APOA2, FTL, MSMO1, H1-4, NGRN, RTN1, GNG5, TCP1, MT-ATP6, PGK1, GNG4, VAMP2, MT-ND1, FABP7, ENO1, MT-ND4, PPIA, ID3, PRDX6, EEF1B2, NNAT, PKIA, CALM1, NEUROD6, HDGFL3, TTYH1, IGFBP2, FNBP1L, MT-CO2, PPP1R1A, SEPTIN7, PPP1R14B, ACTB, DDIT4, MT-ND3, APOC3, MT3, PEA15, AFP, FABP1, TTR, PEBP1, MT-ND4L, NSG2, CRABP1, PFDN2, BEX2, DCX, ZC3H15, FAM162A, MT-CO3, ARL6IP1, CXCL14, MT-CYB, NOVA1, METRN, MT-ND2

Column: ADVS-11-2304421-s007.xlsx-Cluster_9-Unnamed_0
Genes (78): EPC1, MARCKSL1, NOVA1, GPM6B, PSMB1, AMD1, KRTCAP2, CHD9, CXCL14, POMP, ITM2B, PPIB, RABAC1, N4BP2L2, RTN1, H4C3, ENC1, FABP5, SYNE2, BTG1, NDUFB2, GSTP1, SOD1, WSB1, CHCHD10, CHCHD2, CST3, HMGB1, PCSK1N, SRGAP3, CAPZA2, CSRP2, DDIT4, PNISR, SERINC1, HSP90B1, CALM1, ZRANB2, RBM39, SF3B1, PRDX4, TMEM147, TUT4, KMT2E, HES1, CD63, TLE4, PTN, SOX11, SAT1, SPTAN1, RAB2A, LUC7L3, FAM229B, MT-ND6, ACTB, PLK2, SEC11A, CCDC88A, COX5B, RNASEK, MEIS2, TUBB2A, TTR, B2M, DDX3X, CISD1, ID3, TMEM59, ARL6IP5, HNRNPU, SRSF7, METRN, DDX17, EIF2S2, RND3, PLCG2, FUS

Column: ADVS-11-2304421-s007.xlsx-Cluster_10-Unnamed_0
Genes (317): MT-ND1, TMBIM4, SELENOM, NNAT, SNRPD2, IGFBP7, MT-ND2, GPM6B, KIF9, YWHAZ, HP1BP3, FTH1, CHID1, MRPS6, PEG10, TTC9B, RPS21, CLIC1, HTR2C, TMEM14B, DLK1, DYNC1I2, CALR, H4C3, PLS3, IGFBP2, RABAC1, ENHO, IFI27L1, TUBB3, MLLT11, TRIR, TMBIM6, RPLP0, HNRNPDL, ACTG1, MYL12A, HMGB1, RPL37, ID1, NDUFB5, STMN1, CBX1, RPL23A, DAD1, GSTP1, H1-10, JPT1, TMEM98, LRPAP1, TM7SF2, MARCKS, PDIA6, IFITM2, ITM2B, UBE2S, APEX1, CKB, HMGCS1, CD81, NEUROD6, ATP1B1, RPS13, LSM2, TPM1, MYDGF, SPARC, SNRPF, WLS, DPYSL3, RPL38, GAP43, CDO1, CYSTM1, UBE2C, TMSB15A, RPL36A, TUBB2A, MFAP2, TUSC3, RPL12, EIF1B, GET1, FNBP1L, CRABP1, NPC2, RPS15A, ATP6V0E1, SPINT2, DUT, PRDX4, SELENOF, RER1, TMEM9, HMGN2, HMGB2, RPL4, NSG2, MPC1, ATP11C, TTR, PLCG2, HSPB1, HACD3, IFI27L2, RARRES2, BSCL2, EMP3, MARCKSL1, TUBB, FOLR1, SRSF3, TUBA1B, PPDPF, CRYAB, NSG1, PFDN2, SLC22A17, IGFBP5, PAFAH1B3, VIM, TUBA1A, TM2D1, MEIS2, CD9, RTN1, NOVA1, SDC2, EEF2, TMEM205, RPL10A, CA2, SEPTIN7, CRABP2, CENPV, KTN1, SNRPD1, ODC1, APOE, POLR2L, THOC7, H3-3A, RPS11, RPS24, H2AC20, FAM89B, CETN2, UBC, NENF, GNAS, SPCS1, DTD1, PSENEN, RPL18A, TSPAN6, TMED10, GPC3, SELENOS, MDK, RPS29, BEX1, TRPM3, RCN1, UBA52, COMT, CBX3, SERF2, LMAN2, PLD3, APP, CKS2, MAP1B, FEZ1, ATP6V0B, PKIA, FDFT1, MMP24OS, IFITM3, COMMD6, RPL32, KDELR1, DYNLRB1, CALM2, TMEM147, MT-ND3, CNPY2, MT-ND4L, ITM2C, TMEM59, HSPA5, RPN2, EEF1A2, ECEL1, EIF4A1, ACYP1, PDIA3, APLP2, FXYD6, SMARCA1, PTMA, YWHAH, RACK1, CALM3, FABP7, CST3, DPYSL2, STMN4, TUBB2B, SLC5A3, RPS26, HLA-A, RPL21, CD24, PRNP, RPL10, TXN, MESD, MTDH, KDELR2, PSAP, DCTN3, TSTD1, ZFYVE16, HNRNPA1, CLDN5, RPL27, BTF3L4, EVL, RPL37A, TLE5, RPLP2, HSP90B1, PPIB, CXCL14, HES4, C12orf57, CHCHD10, MT-ND4, B2M, MEST, MT-ND5, RPL39, FTL, SYT1, ACTB, H1-4, PLTP, CD59, NRN1, RPS3A, CUTA, STMN2, EMC7, CANX, TAGLN3, PTPRZ1, RPL30, RPS18, RPS19, UCHL1, P4HA1, VKORC1, MT-CO2, SLC3A2, TMED9, LAPTM4B, BASP1, CD99, TMEM208, REEP5, ATP1B3, NUCB2, H1-3, RPL17, TMEM179B, RPL14, HSBP1, TMEM14C, SPMIP6, MANF, DCX, SPATS2L, PTN, CDH2, MAP2, SUMO2, PEA15, LAPTM4A, H2AJ, RBP1, RPL13, PCP4, ANXA2, TMSB10, SERPINF1, PTTG1, HOATZ, YBX1, FXYD1, OLA1, TMCO1, SOX4, MLF1, MT-ATP6, ATRAID, CFL1, BSG, HNRNPA3, PTMS, CD63, ERH, ID2, SSR4, NDUFA7, FKBP3, PTGDS, CLU

Column: ADVS-11-2304421-s007.xlsx-Cluster_11-Unnamed_0
Genes (101): PCSK1N, DDX17, SEC62, RAB2A, N4BP2L2, SPCS2, PTN, STMN1, EPC1, CHCHD10, SERINC1, TMEM59, MGST3, FABP5, PPIB, NOVA1, MARCKSL1, CD63, FAM229B, RTN1, TMEM147, TUT4, ENC1, DDIT4, UCHL1, HSP90B1, RABAC1, SRSF7, MRPS6, ARL6IP1, TTR, SPCS1, SAT1, B2M, CCNL1, SOX11, CAPZA2, SYNE2, FUS, SEPTIN7, RNASEK, POMP, METRN, CISD1, MEIS2, CXCL14, ATOX1, CST3, PLK2, PRDX4, GPM6B, MRPL52, CCDC88A, ID3, CSRP2, CHD9, SRGAP3, MDK, H4C3, PNISR, HMGB2, SEC11A, ID4, HMGB1, BTG1, H2AZ1, NDUFB2, TLE4, CALM1, ZBTB20, HES1, WSB1, GSTP1, NPC2, CPE, COX5B, IFITM3, SF3B1, TUBB2A, PSMB1, ACTB, ITM2B, LUC7L3, BEX1, STMN2, KMT2E, CHCHD2, SPTAN1, PSMD8, DDX3X, KRTCAP2, HNRNPH1, SOD1, RND3, MT-ND6, HNRNPU, BCL11B, EIF2S2, AMD1, ARL6IP5, PLCG2

Column: ADVS-11-2304421-s007.xlsx-Cluster_12-Unnamed_0
Genes (515): CBX5, SAT2, HES5, GLO1, GADD45GIP1, SNRPG, ID2, CLTC, PCNA, PDIA3, PKIA, MTCH1, NDUFS3, REEP5, AURKAIP1, RPN2, MT-ND5, SPCS1, HLA-A, NIFK, TMED4, TM2D1, NOL7, SRSF3, BTG1, NDUFB2, SOX4, TMSB4X, COTL1, PSENEN, CNIH2, FAM181B, RANBP1, TMEM50A, HACD3, RPLP2, CANX, RER1, NME1, UNC50, BEX1, MRPS23, DDR1, CALR, ARF4, TPGS2, RTN1, CYSTM1, CNTNAP2, TCF25, KRTCAP2, PAFAH1B3, PRDX4, SON, SDHC, UQCRB, TMCO1, RPS18, TMBIM4, SSR4, SF3B1, ITGB8, EMC6, LSM1, EEF1B2, EIF3L, CLIC1, ERP29, NSG1, ACYP1, TMED9, BEX2, RPL10, SEPTIN2, PRRC2C, SFT2D1, RABAC1, KDELR2, PTMA, RPL35A, OSTC, MEST, EEF1A1, MLF2, APRT, TIMM8B, PGAM1, TSPAN3, RPS24, ADH5, ITM2C, RPS8, BASP1, ZFP36L1, PLPP3, PTN, CETN2, TCEA1, MRPL50, RPL9, VAMP2, HMGN3, TUBB3, DNAJC19, HDGFL3, CNIH4, MANF, ARPC3, TM9SF3, CENPV, SYT11, ATRAID, CTNNA1, CDK4, MYL6, RPL39, PLP1, RPS15A, TIMP1, NBDY, TUBB, RO60, MSMO1, HSPD1, PSMD8, CKS2, STMN2, LAMTOR4, NARS1, NDUFB9, RCN1, NAXE, MARCKS, H1-10, HSPA5, RPL6, GSTP1, REX1BD, TMEM147, DSTN, CNPY2, NPC2, NTRK2, CFDP1, CISD2, PCMT1, CSTB, SEC62, ERLEC1, SOX2, PLGRKT, ARL2, PTTG1, ITM2B, NASP, JPT1, RPL26, IFT57, POLR1D, RPS21, RPS3A, STARD3NL, TMBIM6, LMAN2, SLC1A3, NOVA1, SDHD, HNRNPA2B1, SARAF, GCSH, NDUFS6, DAD1, HMGA1, GTF3A, IDH1, CDKN2D, SQLE, TRAPPC5, MT-ND2, HSP90AA1, ATP6V0E1, RIDA, NDFIP1, MIF, PSMD4, SSR3, POLR2L, SEC11A, CPE, CHURC1, OLFM1, IDI1, EMC7, SCD, EDNRB, SMARCA5, TCP1, OLA1, MRPS16, EMC2, EMC4, CHD9, RPL21, CSRP2, EIF3H, SYT1, MAGED2, TMED10, S100A10, BAX, SELENOS, DDX18, RHOA, APLP2, RPL38, ANXA5, POMP, PSMA3, FZD3, CD63, RAB8B, LAMTOR1, FDPS, CHCHD1, MICOS10, SRSF5, PRDX1, RNF181, RPL36A, GNG4, YIF1A, LAPTM4B, UBA1, UXT, PLCG2, CXCR4, CCDC90B, CDK2AP1, ACAT2, GRINA, HSP90B1, EIF3F, IGFBP2, HMGCR, MRPS26, ID4, SNRPD3, RAB5IF, DUT, SMIM30, MT-CO1, SAT1, MT-ATP6, TMEM106B, BSG, PON2, RPL37A, RAP1B, STOML2, TTC9B, SPAG9, RPL37, N4BP2L2, NNAT, SMS, C12orf57, MT-CO2, PRXL2A, HSPE1, PCP4, SEC11C, PHYHIPL, PLD3, UQCC2, TTC3, SNX6, YWHAH, S100B, PGLS, GNAI2, EEF1A2, PPDPF, TTR, TMEM9, UBE2S, CAMTA1, SPCS2, FAM133B, CDH2, MYDGF, PFN1, TMEM98, UBE2C, DCX, RPL32, DPYSL3, TMSB10, LGALS1, CZIB, IGFBP5, MT-CYB, FTL, C1D, SPARCL1, NDUFC2, ESD, CHCHD5, MRPS28, B2M, SPCS3, PSMB3, RPS13, CRYAB, MT-ND4, GAPDH, HIGD1A, CD24, RPS29, CCNI, HES6, PTPRA, NKAIN4, GNG5, RPSA, PDIA6, DHRS7, CD81, HSPA9, PDCD6, BLVRB, MSRB2, LAPTM4A, RTN3, TMEM14C, MRPL13, FABP5, PTPRZ1, ARL6IP4, TAF7, CNN3, CST3, MT-ND1, SCRG1, MRPL36, CALU, TPT1, PPP4C, SSBP1, STMN1, TIMP2, TERF2IP, PFDN2, SPARC, SSB, NDUFB3, RAB9A, TMEM179B, TLE5, DDIT3, COX7A2, H1-3, SCP2, AKR7A2, SOD1, ASAH1, MTLN, SFRP2, SCAND1, RCN2, PSMD7, FEZ2, C1QL1, PSMD9, TMEM205, PRKDC, SRRM1, METRN, POLR2G, BTG3, EBPL, RBM8A, RPL5, ARL6IP5, NDUFB7, TAX1BP1, TTYH1, SLC3A2, SSNA1, CYP51A1, IFI27L2, MTDH, DBI, MRPL20, TALDO1, SVBP, PSAP, MDK, ID1, STUB1, PPIA, TMEM208, CFAP298, MRPL27, MAGED1, MT-ATP8, MLF1, HSD17B10, ITGB1, WLS, ATP6AP2, CDKN1A, HNRNPK, H1-4, DLK1, PCSK1N, RPL34, MLLT11, ATP5PB, CD59, TMSB15A, PRDX6, FUNDC1, CXCL14, SRRM2, HMGCS1, TUBB2A, BLOC1S2, MYL12A, GNG3, ECI1, CLDND1, ATP6V1G1, TMEM59, NDUFAF8, SDCBP, NCBP2AS2, MRPS34, RPL14, NR2F1, C1orf122, HSPB1, EEF1G, RPL4, MT-CO3, LDHA, FGFBP3, CCDC167, PSMB1, CLU, ECH1, SPATS2L, RPL30, CHID1, PHPT1, MT-ND6, RNF130, SBDS, GPM6B, ATP1B3, RPLP0, FTH1, YBX1, KTN1, TSPAN6, MEAF6, SELENOP, CUTA, TCEAL9, SRI, EMP3, RHOC, HES4, PABPC1, CDO1, PPIB, NREP, TMEM126A, EIF1AX, MRPL19, RPS27L, RPS26, PTTG1IP, MGST1, SPAG16, CAMK2N1, RPS4X, HES1, NEUROD6, PUF60, SLC25A3, PARP1, VIM, IFITM3, MT-ND4L, LAMP2, PTGDS, SIVA1, TUBA1B, RPL31, GDAP1L1, DDX3X, HCFC1R1, ID3, DST, CRABP1, UBL5, PDLIM3, CD99, PIGF, QKI, CIAO2A, MAP2K2, NSA2, STMN4, NSG2

Column: ADVS-11-2304421-s009.xlsx-Dynamic_Model_ClusterSpecif-Seurat_Cluster
Genes (84): LUM, LAMA4, ZNF106, TSLP, PTGS2, IGFBP3, ADAMTS9, CDCP1, ARL6IP1, CD164, AOX1, FBLN2, CENPQ, KIF9, CALM1, TMBIM4, SLC2A1, ASPM, TBR1, SCRG1, FAM162B, L1TD1, ZBTB18, FAP, TYW3, TGFBI, NMB, ZFP36L1, LBR, TEX46, DNAAF4, ARMC12, NUSAP1, LIMS2, SGO2, NEFM, PLS3, C5orf46, APOA2, GUCY1A1, PPP1R17, GCC2, TRPM3, GRIA2, SERPINH1, SLC1A3, SYT1, FGG, COL5A2, SYT4, GPATCH11, NUF2, NPHP4, CENPF, SLC4A3, CDKN3, C2orf42, PALMD, STK17A, SERPINB1, CELF1, PIERCE1, CCN1, TTR, NEFL, ESM1, CROT, AP1S3, AFAP1L1, DCN, COL12A1, ELOVL7, AMD1, NPY, PDE1A, PRP4K, ITGB6, SPA17, CALD1, GABRP, PLK2, CCNB1, MINAR2, CAST

Column: ADVS-11-2304421-s009.xlsx-Dynamic_Model_ClusterSpecif-Unnamed_2
Genes (84): PRP4K, NEFL, TTR, ARL6IP1, PPP1R17, PCP4, PLK2, ZNF106, RAD51AP1, TYW3, PTGDS, NPY, EMP1, SLC1A3, LUM, NMB, MMP2, LBR, C11orf16, PON2, PAGE5, CDH7, ZFP36L1, SLC2A1, C22orf31, PDE1A, CALM1, PLS3, SYT4, PALMD, THBS1, KIF9, COL5A2, CENPQ, PBK, SGO2, GCC2, PTPRZ1, SPA17, SMC4, CELF1, CCND1, CD164, CDK1, MINAR2, AOX1, AFAP1L1, CROT, TOP2A, DCN, SERPINH1, BRI3, TMBIM4, GPATCH11, DLGAP5, DNAAF4, CAST, APOA2, CALD1, MFAP4, TRPM3, KRT8, SYT1, HOATZ, CD9, CCNB1, PLVAP, CDCP1, STK17A, ARHGAP10, WSB1, GRIA2, FOS, GUCY1A1, CTSC, OLFML1, AP1S3, LAMA4, NEFM, NUSAP1, SPON1, CDKN3, PIERCE1, CENPF

Column: ADVS-11-2304421-s009.xlsx-Dynamic_Model_ClusterSpecif-Unnamed_3
Genes (84): L1TD1, PLK2, ZBTB18, KIF9, AFAP1L1, DCN, DCHS2, TMBIM4, ARHGAP10, GRIA2, CAST, SMC4, CD164, TEX46, ARL6IP1, CALD1, CDKN3, LIMS2, CCN1, GUCY1A1, PTGS2, GABRP, PPP1R17, NEFM, SERPINB1, CELF1, LAMA4, CROT, FGG, TRPM3, PAGE5, SLC2A1, APOA2, EPAS1, TTR, ELOVL7, PALMD, AMD1, GPATCH11, SLC1A3, ASPM, CENPQ, SPA17, CCNB1, STK17A, LBR, TGFBI, ARMC12, ZNF106, EDNRA, CALM1, SERPINH1, AOX1, PLS3, TSLP, ZFP36L1, NUF2, GCC2, PRP4K, SYT1, SCRG1, PTGDS, TBR1, DNAAF4, C5orf46, NMB, COL12A1, LUM, MINAR2, NPY, SGO2, ESM1, CD9, SYT4, CDCP1, FAM162B, NEFL, PDE1A, PIERCE1, APOB, TYW3, NUSAP1, CENPF, C2orf42

Column: ADVS-11-2304421-s009.xlsx-Dynamic_Model_ClusterSpecif-Unnamed_4
Genes (85): FOS, PRP4K, CDK1, TOP2A, RAD51AP1, MFAP4, PDE1A, CCNB1, PTGDS, PIERCE1, SGO2, LUM, GRIA2, PLS3, THBS1, C22orf31, SYT1, TMBIM4, SMC4, DLGAP5, CROT, SLC1A3, PLVAP, PALMD, STK17A, CAST, WSB1, ZFP36L1, OLFML1, TRPM3, ARHGAP10, CALM1, MINAR2, NEFM, EMP1, DNAAF4, KRT8, NUSAP1, CDCP1, GPATCH11, TAC3, PLK2, LBR, C11orf16, GUCY1A1, DCN, CALD1, CELF1, ZNF106, PTPRZ1, AFAP1L1, AOX1, PBK, PAGE5, SLC2A1, SYT4, PCP4, LAMA4, GCC2, SPA17, HOATZ, CDH7, MMP2, ARL6IP1, COL5A2, KIF9, NPY, NEFL, BRI3, PPP1R17, TYW3, CD164, SPON1, APOA2, CCND1, TTR, CENPF, CDKN3, CENPQ, CD9, CTSC, NMB, SERPINH1, PON2, SCRG1

Column: ADVS-11-2304421-s009.xlsx-Dynamic_Model_ClusterSpecif-Unnamed_5
Genes (80): SERPINB1, CD164, CROT, KIF9, CCNB1, LAMA4, EPAS1, CENPF, SPARCL1, GRIA2, NPHP4, EDNRA, CENPQ, ASPM, CCN1, FGG, PTPRZ1, ECT2, TRPM3, GUCY1A1, SLC2A1, PALMD, GPATCH11, CP, LBR, FBLN2, TYW3, STK17A, SMC4, PRP4K, AHSG, PTGS2, AFP, CALM1, FAM162B, AFAP1L1, CENPE, TGFBI, SLC1A3, BRI3, PITX2, DOCK5, AMD1, TSLP, C2orf42, NUF2, ZBTB18, NPY, MINAR2, ALB, NEFM, C5orf46, PAGE5, SLC4A3, ARHGAP10, PLK2, VIPR2, APOB, DCHS2, TFPI2, LPL, TTR, APOA2, GABRP, ADAMTS9, L1TD1, CAST, COL12A1, SCRG1, PPP1R17, MME, PCP4, PON2, TEX46, AP1S3, ESM1, ARMC12, ELOVL7, IGFBP3, CALD1

Column: ADVS-11-2304421-s009.xlsx-Dynamic_Model_ClusterSpecif-Unnamed_6
Genes (86): OLFML1, AOX1, CENPF, RAD51AP1, NEFM, AFAP1L1, SYT1, TRPM3, CALM1, KRT8, CDK1, NEFL, CENPQ, PTPRZ1, PPP1R17, GCC2, MFAP4, SPON1, PON2, MINAR2, BRI3, PIERCE1, PTGDS, CELF1, PLS3, EDNRB, SLC2A1, ARL6IP1, SPA17, TMBIM4, GPATCH11, CCND1, LBR, TOP2A, NUSAP1, PALMD, GRIA2, CDKN3, CALD1, CD164, CCNB1, SLC1A3, STK17A, HOATZ, SYT4, NPY, THBS1, PBK, PRP4K, GUCY1A1, LUM, CDH7, CDCP1, NMB, PLVAP, PCP4, CTSC, C11orf16, ARHGAP10, ZNF106, CD9, DNAAF4, PDE1A, APOA2, DCN, C22orf31, FOS, KIF9, SPARCL1, EMP1, DLGAP5, TYW3, TTR, WSB1, PLK2, ZFP36L1, SMC4, SERPINH1, PI15, COL5A2, SGO2, MMP2, SCRG1, LAMA4, CROT, CAST

Column: ADVS-11-2304421-s009.xlsx-Dynamic_Model_ClusterSpecif-Unnamed_7
Genes (82): APOA2, EPAS1, PTGS2, CENPE, PALMD, CENPQ, CALM1, AMD1, DLGAP5, TFPI2, GPATCH11, TTR, DCHS2, LBR, ARL6IP1, CCN1, RAD51AP1, GUCY1A1, CDK1, SPARCL1, VIPR2, SMC4, L1TD1, STK17A, CDKN3, PITX2, ARMC12, PRP4K, ARHGAP10, ECT2, PAGE5, CAST, IGFBP3, SLC1A3, PLK2, MME, GABRP, SCRG1, PPP1R17, TYW3, SLC2A1, CCNB1, BRI3, ESM1, TOP2A, GRIA2, CROT, ASPM, EDNRA, TEX46, MKI67, ELOVL7, AFP, SGO2, ZBTB18, MINAR2, C5orf46, ALB, NPY, PON2, CD164, NPHP4, FAM162B, COL12A1, PBK, C2orf42, TSLP, AFAP1L1, CENPF, LAMA4, CP, GCC2, PTPRZ1, ITGB6, AHSG, NUSAP1, APOB, LIMS2, TGFBI, SERPINB1, NUF2, FGG

Column: ADVS-11-2304421-s009.xlsx-Dynamic_Model_ClusterSpecif-Unnamed_8
Genes (87): MMP2, APOA2, CXCL12, IGF1, LAMA4, COL14A1, PRP4K, NEFM, SPON1, KIF9, WSB1, CCNB1, GPATCH11, PCP4, GCC2, POSTN, SLC2A1, NMB, CROT, PPP1R17, PLK2, PALMD, CTSC, LBR, COL5A2, CENPF, CDK1, MINAR2, TMEM88, SGO2, AFAP1L1, TOP2A, MME, ASPN, SMC4, AOX1, NEFL, STK17A, CALD1, DLGAP5, TFPI2, ZFP36L1, TYW3, PTGDS, SPA17, EDNRA, GRIA2, CD164, FBLN2, PON2, CDH7, KRT8, SYT4, GUCY1A1, C22orf31, TMBIM4, FOS, CALM1, NPY, PLS3, CDKN3, TTR, SYT1, SERPINH1, DCN, PLVAP, CD9, ARL6IP1, CCND1, TRPM3, DNAAF4, ARHGAP10, SLC1A3, CELF1, CENPQ, CDCP1, NUSAP1, CAST, OGN, PTPRZ1, PDE1A, MFAP4, CCN1, LUM, PIERCE1, ZNF106, IGFBP3

Column: ADVS-11-2304421-s009.xlsx-Dynamic_Model_ClusterSpecif-Unnamed_9
Genes (85): SERPINH1, MFAP4, CHST3, CCND1, AOX1, GRIA2, NEFL, DLGAP5, CD164, FOS, SYT4, LUM, APOA2, OLFML1, SGO2, CD9, LBR, NUSAP1, CCNB1, DNAAF4, CDCP1, SMC4, THBS1, PLK2, CTSC, LAMA4, RAD51AP1, TMBIM4, GUCY1A1, STK17A, PON2, SLC1A3, DCN, PIERCE1, PCP4, TYW3, SPON1, MINAR2, MMP2, WSB1, SLC2A1, CENPF, TTR, TRPM3, KIF9, CAST, PLVAP, C22orf31, PTPRZ1, PRP4K, BRI3, PTGDS, FGG, ARL6IP1, NEFM, CDK1, PALMD, KRT8, GCC2, NPY, GPATCH11, HOATZ, ARHGAP10, APOB, AFP, AFAP1L1, ZFP36L1, CELF1, PLS3, SYT1, CENPQ, PDE1A, ZNF106, PPP1R17, CDKN3, CALD1, TOP2A, CALM1, CROT, COL5A2, NMB, EMP1, C11orf16, SPA17, CDH7

Column: ADVS-11-2304421-s009.xlsx-Dynamic_Model_ClusterSpecif-Unnamed_10
Genes (85): NPY, CCND1, NMB, CCNB1, PRP4K, EMP1, DLGAP5, HOATZ, KIF9, CTSC, GPATCH11, CENPQ, ZFP36L1, APOA2, MFAP4, CDCP1, CALD1, ARL6IP1, SPA17, MINAR2, PBK, ARHGAP10, MMP2, LUM, TOP2A, OLFML1, SLC2A1, SPON1, DNAAF4, CALM1, TMBIM4, PTPRZ1, PCP4, NUSAP1, SGO2, NEFL, CDKN3, WSB1, COL5A2, PLS3, AOX1, PDE1A, GRIA2, PPP1R17, SERPINH1, CELF1, C11orf16, PIERCE1, PON2, TTR, C22orf31, SYT1, AMD1, CROT, PTGDS, THBS1, LAMA4, PALMD, CDH7, PLK2, LBR, ZNF106, CENPF, GUCY1A1, DCN, KRT8, BRI3, SMC4, FOS, GCC2, PLVAP, CD164, CDK1, TRPM3, CD9, CAST, NEFM, PAGE5, ADAMTS1, TYW3, RAD51AP1, STK17A, SLC1A3, SYT4, AFAP1L1
